Paper: PMC5008254
Gene lists read by software from the paper's tables and supplementary files (Rummagene). Names were converted to human gene symbols, whatever the organism studied; row order is not kept.

Column: mto20165.nxml--Gene_symbol
Caption: were exclusively identified in TET-21N (low N-myc) in response to infection (Figure 4 and **Table 3**)  IFN-stimulated genes identified in TET-21N (low N-myc) and TET-21N (high N-myc) in response to infection: infected/uninfected cellsGene symbolAPOC2 /// APOC4 /// APOC4-APOC2PIK3IP1PSG5DNAJB14SH3BGRL2ZNF230PTCH1IDSTET21N (high N-myc)DDIT-3/CHOPIFNA1IFNA13CREBRFRICTORIFNA21MAFGTRAF4UBE3ATRIM-22TNFSF10/TRAILTANKBRCA1RTN3CASP2TRIM-37TRIM-32TRIM-13MAT2A
Genes (5): SPP1 BANF1 DDR1 RAP1A STK35

Column: mto20165.nxml--TET-21N_low_N-myc
Genes (20): CREBRF DNAJB14 PSG5 UBE3A IFNA21 RICTOR IFNA1 TRAF4 RTN3 MAFG MAT2A BRCA1 PIK3IP1 IDS PTCH1 TANK ZNF230 IFNA13 SH3BGRL2 CASP2
